Source: Rummagene, which extracts columns of genes from supplementary tables. Genes are given as human symbols even where the study used another organism, and not in the table's order.

Genes (10): GAPDH, HIF1A, IFNG, IFNGR1, TGFB1, TGFBR1, TGFBR2, TNF, TNFRSF10A, VEGFA
Column: 41419_2024_6992_MOESM1_ESM.docx-2-Gene_Target

Paper: PMC11339281
